Paper: PMC8589993
Gene lists read by software from the paper's tables and supplementary files (Rummagene). Names were converted to human gene symbols, whatever the organism studied; row order is not kept.

Column: 41598_2021_1535_MOESM2_ESM.docx-1-Gene-name
Caption: Metabolism, Excretion properties of these compounds, including OB and DL. As shown in Table **S1**  Supplementary Tables
Genes (184): ABAT, ABCC1, ABCC8, ACACA, ACADM, ACHE, ACLY, ACOX1, ACTA2, ADIPOQ, ADRA1A, ADRA1B, ADRB1, ADRB2, AHR, AKR1B1, AKR1B10, AKR1C1, AKR1C3, AKT1, ALOX5, APOB, APP, AR, BAX, BCL2, BCL2L1, BDKRB1, BIRC5, CA2, CASP1, CASP3, CASP7, CASP8, CAT, CBR1, CCK, CCNA2, CCND1, CCND2, CCR6, CD163, CDK1, CDK4, CDKN1A, CHRM3, CHRNA4, CNR2, CSF2, CYCS, CYP17A1, CYP19A1, CYP1A1, CYP1A2, CYP1B1, CYP2A6, CYP2B6, CYP3A4, DHCR7, DIO1, ECE1, EDNRB, EGF, EGFR, ENPEP, ENPP2, ERBB2, ESR1, ESR2, F2, F2R, F3, FABP5, FASLG, FASN, FGF2, FLT1, FOS, GABRA1, GAP43, GOT1, GSK3B, GSR, GSTM1, GSTM2, GSTP1, HADHB, HIF1A, HMGCR, HMOX1, HPSE, HSD11B2, ICAM1, IFNG, IGF2, IGFBP3, IL10, IL1B, IL2, IL4, IL6, INPPL1, ITGAL, JUN, KCNQ1, KDR, KISS1R, LDLR, LTA4H, MAOA, MAOB, MAPK1, MAPK14, MAPK3, MAPK8, MCL1, MET, MMP1, MMP10, MMP2, MMP9, MPO, MST1R, MTTP, MYC, NFE2L2, NFKBIA, NOS1, NOS2, NOS3, NOX1, NQO1, NQO2, NR1H2, NR1I2, NR1I3, ODC1, OPRM1, PCNA, PLA2G4A, PLAA, PLAU, PNP, PON1, PPARA, PPARD, PPARG, PPP3CA, PRF1, PRKCA, PRKCD, PRKCE, PRSS1, PTGES, PTGS1, PTGS2, PTPA, PTPN1, RARA, RB1, RELA, RXRB, SLC10A2, SLC16A1, SLC2A1, SLPI, SMAD3, SMO, SOAT1, SOD1, SRD5A1, SREBF1, STAT1, STAT3, TEK, TGFB1, TIMP1, TNF, TNK2, TP53, TSPO, VCAM1, VEGFA, XIAP
